Gene lists read by software from the paper's tables and supplementary files (Rummagene). Names were converted to human gene symbols, whatever the organism studied; row order is not kept.

Genes (9): ARID1A ARID5B CTNNB1 FBXW7 KRAS NF1 PIK3CA PTEN TP53
Column: fonc-15-1570938.nxml-Table_4-Gene

Genes (16): ARHGAP35 ARID1A ARID5B CTCF CTNNB1 FBXW7 FGFR2 KDR KMT2D KRAS NF1 NOTCH1 PIK3CA PIK3R1 PTEN TP53
Column: DataSheet1.docx-0-Gene

Paper: PMC12375455
